Paper: PMC6651938
Gene lists read by software from the paper's tables and supplementary files (Rummagene). Names were converted to human gene symbols, whatever the organism studied; row order is not kept.

Column: 13058_2019_Article_1162.nxml--IGF_measure; 13058_2019_1162_MOESM1_ESM.docx-1-Premenopausal_women_untransformed_IGF_Measures_Spearman_Correlation_Coefficients_N_193; 13058_2019_1162_MOESM1_ESM.docx-5-
Caption: at the UVM General Clinical Research Center. Samples were centrifuged at 3000 rpm for **1**  Distribution of circulating IGF-I and IGFBPs 1–7 (ng/ml) among BREAST Stamp Project participants, stratified by menopausal statusCV (%)IGF-IIGFBP-12IGFBP-2IGFBP-3IGFBP-4IGFBP-5IGFBP-6IGFBP-7
Genes (7): IGFBP3 IGFBP7 IGFBP4 IGFBP1 IGFBP5 IGFBP6 IGF1
